Gene lists read by software from the paper's tables and supplementary files (Rummagene). Names were converted to human gene symbols, whatever the organism studied; row order is not kept.

Genes (256): A2M, A2ML1, ABI3BP, ADAMTS4, ADAMTSL1, ADAMTSL3, ADAMTSL4, ADIPOQ, AEBP1, AGRN, AMBP, ANGPTL2, ANGPTL4, ANGPTL6, ANXA1, ANXA11, ANXA2, ANXA4, ANXA5, ANXA6, ANXA7, ASPN, BGN, BMP3, BMP5, BMPER, C17orf58, C1QA, C1QC, C1QTNF2, C1QTNF5, C1QTNF7, CCL19, CCL21, CCN5, CHRD, CHRDL1, CILP, COL10A1, COL12A1, COL13A1, COL14A1, COL15A1, COL16A1, COL18A1, COL1A1, COL1A2, COL21A1, COL24A1, COL26A1, COL27A1, COL2A1, COL3A1, COL4A1, COL4A2, COL4A3, COL4A4, COL4A5, COL4A6, COL5A1, COL5A2, COL5A3, COL6A1, COL6A2, COL6A3, COL6A5, COL6A6, COL7A1, COL8A1, COL8A2, COLEC12, COMP, CRLF1, CRNN, CST3, CSTA, CSTB, CTHRC1, CTSB, CTSD, CTSF, CTSG, CTSH, CTSL, CTSS, CTSZ, CXCL12, DCN, DMBT1, DPT, EBI3, ECM1, EFEMP1, EFEMP2, EGFL7, ELANE, ELN, EMID1, EMILIN1, EMILIN2, F13A1, F9, FBLN1, FBLN2, FBLN5, FBLN7, FBN1, FBN2, FBN3, FCN1, FGA, FGB, FGF2, FGG, FGL2, FLG, FLG2, FN1, FNDC7, GDF10, GDF15, HMCN1, HPSE2, HPX, HRG, HRNR, HSPG2, HTRA1, IGFALS, IGFBP3, IGFBP7, IGSF10, IL17D, INHBC, ITIH2, ITIH3, ITIH4, ITIH5, ITLN1, KNG1, LAMA2, LAMA3, LAMA4, LAMA5, LAMB1, LAMB2, LAMB3, LAMC1, LAMC2, LEFTY1, LGALS1, LGALS3, LGALS7, LGI4, LOX, LOXL1, LPA, LTBP1, LTBP2, LTBP3, LTBP4, LUM, MATN2, MEGF6, MFAP2, MFAP4, MFAP5, MGP, MMP1, MMP12, MMP19, MMP28, MMP7, MMP9, MMRN2, MUC5AC, MUC5B, MUC7, MUCL1, NDNF, NID1, NID2, NPNT, OGN, PAPLN, PCOLCE, PDGFA, PDGFB, PLG, PLXDC2, PODN, POSTN, PRELP, PRG4, PRSS1, PRSS3, PXDN, PZP, S100A10, S100A11, S100A14, S100A16, S100A2, S100A4, S100A6, S100A7, S100A7A, S100A8, S100A9, S100P, SEMA3B, SEMA3C, SEMA3F, SEMA3G, SERPINA1, SERPINA12, SERPINA3, SERPINA4, SERPINB1, SERPINB12, SERPINB3, SERPINB4, SERPINB5, SERPINC1, SERPIND1, SERPINE2, SERPINF2, SERPING1, SFTPA1, SFTPB, SFTPD, SLPI, SPON1, SRPX, SRPX2, TGFBI, TGM1, TGM2, TGM3, THBS1, THSD4, TIMP3, TINAGL1, TNC, TNFSF10, TNFSF13, TNXB, VCAN, VEGFB, VTN, VWA1, VWF, WNT11, WNT2, WNT7B, WNT9A
Column: 41467_2024_55596_MOESM4_ESM.xlsx-Tabelle1-EntrezGeneSymbol

Genes (37): COL10A1, COL12A1, COL13A1, COL14A1, COL15A1, COL16A1, COL18A1, COL1A1, COL1A2, COL21A1, COL24A1, COL26A1, COL27A1, COL2A1, COL3A1, COL4A1, COL4A2, COL4A3, COL4A4, COL4A5, COL4A6, COL5A1, COL5A2, COL5A3, COL6A1, COL6A2, COL6A3, COL6A5, COL6A6, COL7A1, COL8A1, COL8A2, LOX, LOXL1, TGM1, TGM2, TGM3
Column: 41467_2024_55596_MOESM13_ESM.xlsx-Figure_4-Peritumor

Paper: PMC11696612
